Source: Rummagene, which extracts columns of genes from supplementary tables. Genes are given as human symbols even where the study used another organism, and not in the table's order.

Genes (10): MPO, SNAI1, VIM, IL10, TWIST1, ENTPD1, CDH1, NT5E, CXCL2, KRT20
Column: 41467_2026_78771_MOESM1_ESM.pdf-6-Mouse_Target

Paper: PMC13782541
